Paper: PMC8241906
Source: Rummagene, which extracts columns of genes from supplementary tables. Genes are given as human symbols even where the study used another organism, and not in the table's order.

Column: frobt-08-669972.nxml--Id
Caption: study, the mean age of the children was 6.1 years (SD = 2.7 years). **Table 1**  Children’s demographics and other characteristics (ADOS-2 score, ASD form, presence of co-occurring ADHD, verbal or nonverbal autism), compliance to therapists’ instructions, and the number of attended sessionsC1C2C3C4C5C6C7C8C9C10C11
Genes (8): C9, C4A, C5, C7, C12orf57, C6, C3, C2
